Paper: PMC10887375
Gene lists read by software from the paper's tables and supplementary files (Rummagene). Names were converted to human gene symbols, whatever the organism studied; row order is not kept.

Column: biomimetics-09-00111.nxml-Table_1-Configuration
Genes (5): C2, C3, C4A, C5, C6
